Paper: PMC4643971
Source: Rummagene, which extracts columns of genes from supplementary tables. Genes are given as human symbols even where the study used another organism, and not in the table's order.

Column: pone.0142819.s001.tsv--Gene
Caption: After all steps we obtained 91 protein-coding genes designated hereinafter as “essential cancer proteins”, **S1 Table**  List of protein-coding genes with amino acid sequences under negative selection in skin melanoma genomes (“essential” cancer proteins).Column description: Gene, EntrezGene: gene identifiers according to HGNC and NCBI Gene. Description: gene function description. skcm.dnds: dN/dS ratio calculated using SKCM data on somatic mutations. quantile.expression: percentile of gene expression (TCGA SKCM data). norm.neutral: number of synonymous SNVs (1KG data). norm.high: number of mutations with high impact functional impact (1KG data). skcm.neutral: number of synonymous SNVs (TCGA SKCM data). skcm.high: number of mutations with high impact functional impact (TCGA SKCM data).(TSV)  Click here for additional data file
Genes (91): NVL EDAR NRP2 STEAP3 MYCT1 SLC27A5 RSPO1 NMNAT3 TMC7 GCNT3 PLD2 STK11IP ADAR MC2R GJB4 PCDHB13 ZNF195 CCR5 CAPN12 SEMA4F PDIA4 PCDHGA12 LRG1 ERCC6 PTK2B STOX1 CADPS2 ADAMTS15 CATSPER1 BCL2L12 NNT UBIAD1 FGF5 UNC5B CDH11 DAPK2 MRGPRX4 CYP2J2 RHPN2 SLC45A1 PLXNA2 NECTIN4 SLC9A3 TGM5 ABCA3 ZNF493 OR2C3 SLC5A6 TTC7A SH3BP4 CAPN11 PDPR AKR1B1 TMEM63B HBB MYH9 GJB5 TBC1D9B CXCR1 CRISPLD2 ENGASE MIB2 XPO6 PCDHGC5 NFATC2 SLC24A1 TMPRSS9 PM20D1 THBS4 SLC26A7 SLC12A8 ZNFX1 SEMA6C LRFN1 SMYD1 MLKL ITGB5 VPS18 IPO13 BMP1 MYO18A UNC45A TNFRSF10A CASP10 EPB41L4B LRRC15 SLC38A12 EPB41L1 INPP5B MRGPRX3 ADGRF4
